Paper: PMC7396586
Gene lists read by software from the paper's tables and supplementary files (Rummagene). Names were converted to human gene symbols, whatever the organism studied; row order is not kept.

Column: Table_1.XLSX-independent_test_index-TRCirc_database
Caption: Click here for additional data file
Genes (6): CTCF, HDAC8, JUNB, JUND, MYC, POLR2A
